Gene lists read by software from the paper's tables and supplementary files (Rummagene). Names were converted to human gene symbols, whatever the organism studied; row order is not kept.

Genes (5): ADAMTS1, C3, C4A, C5, C6
Column: 41598_2026_36384_MOESM1_ESM.docx-0-Surgical_Levels

Genes (5): C3, C4A, C5, C6, C7
Column: 41598_2026_36384_MOESM1_ESM.docx-1-Surgical_Levels

Paper: PMC12902090
